Paper: PMC7830125
Gene lists read by software from the paper's tables and supplementary files (Rummagene). Names were converted to human gene symbols, whatever the organism studied; row order is not kept.

Column: biomedicines-09-00079.nxml--Gene_Symbol
Caption: The differentially expressed proteins (named “specific” proteins) (**Table 1**)  Specific (differentially expressed) proteins of parental and resistant cellsSLC3A2PYCARDHEXACTSLCLIC1EIF5AHLA-AKRT4NEO1NUCB1NCLSPP1OAFPOTEEPTPRKPTPRSSCRN1SFRP1HTRA1SOD1SIRPAVIMTSPAN4B3GNT1NRP2IDH1LDHALDLRBCHEP4HBL1CAMSERPINB6BSGTAGLN2PMELPRCPGNPDA1GSSNOVMAN2A2PGDAK2CBR1FAHGOT1PGAM1PAMPSMB1NME1PSMA2PEPDHEXBTHBS1CYCSFABP5CNDP2SEMA6ACHST11PTGFRNEXTL2MINPP1CFL2TWF2SUMF2APOA1BPCANT1FAM3CPRDX1COTL1PDIA6
Genes (68): FAM3C, CANT1, SCRN1, PEPD, PSMB1, FAH, MINPP1, EIF5A, PTGFRN, CYCS, GOT1, SLC3A2, CTSL, FABP5, PGAM1, CFL2, PRDX1, BSG, PTPRK, SFRP1, KRT4, GNPDA1, COTL1, AK2, NUCB1, CHST11, PTPRS, NRP2, PDIA6, L1CAM, HLA-A, PGD, LDHA, THBS1, TAGLN2, HEXB, SERPINB6, BCHE, OAF, POTEE, PMEL, PRCP, P4HB, CLIC1, PAM, NME1, CBR1, EXTL2, IDH1, SUMF2, HTRA1, HEXA, GSS, TWF2, TSPAN4, PSMA2, SPP1, SIRPA, NEO1, SEMA6A, NUCLEOLIN, PYCARD, SOD1, CNDP2, NAXE, MAN2A2, VIM, LDLR
